Paper: PMC3756935
Source: Rummagene, which extracts columns of genes from supplementary tables. Genes are given as human symbols even where the study used another organism, and not in the table's order.

Column: v1.xml-Table_2-Closest_gene
Genes (6): ALKBH3, GLT8D2, MERTK, PKD1L1, RNF7, TULP1
